Paper: PMC5438625
Source: Rummagene, which extracts columns of genes from supplementary tables. Genes are given as human symbols even where the study used another organism, and not in the table's order.

Column: oncotarget-08-27997-s002.xlsx-Supplementary_Table_1-Gene_expression_patterns_according_to_ER_status
Caption: mutations. Then, we reanalyzed 63 sequences. Of these 63 BCs, 36 (57.1%) were ER-positive (**Supplementary Table 3**)
Genes (653): AAGAB AASDH ABAT ABCC8 ABHD2 ACADSB ADSL AFF1 AFF3 AGGF1 AGPAT4 AGR2 AGR3 AKAP5 AKR1E2 ALDH6A1 ALG10B AMIGO2 ANAPC13 ANKLE1 ANKRA2 ANKRD30B ANKRD31 ANKRD42 ANOS1 AP2B1 AP3B1 AP3M1 AP4S1 APBB2 APCDD1L APH1B APP APPBP2 AR ARF3 ARFGEF3 ARFIP1 ARHGAP22 ARHGAP32 ARID2 ARL15 ARPP19 ARSG ART3 ASB8 ASS1 ASTN2 ASXL1 ATOSA ATP8B1 ATXN7L3B B3GNT4 B3GNT5 BBOX1 BCAS1 BCAS3 BLVRA BRWD1 BTG3 BTRC C11orf91 C1QL2 C1QL4 C5 C5AR2 C5orf46 C6orf15 C9orf152 CA12 CA9 CALB2 CALCOCO2 CALM1 CALML3 CAMKV CAMSAP1 CAPS2 CBX2 CC2D1B CCDC125 CCDC170 CCDC18 CCL20 CCL27 CCNE1 CCPG1 CDC20 CDC50B CDCA7 CDCA8 CDH3 CDK17 CENPW CEP120 CEP290 CERS2 CERS6 CERT1 CFAP92 CHI3L1 CHI3L2 CHIC1 CHMP4A CHN2 CHRM1 CIRBP CLTC CMBL CMTM7 CMYA5 CNOT11 COA7 COL9A3 COTL1 CPEB2 CPEB3 CRABP1 CRHR1 CRNKL1 CROT CRYAB CSNK1A1 CSTB CT83 CTPS1 CUL3 CX3CL1 CYP27C1 DACH1 DAZAP2 DCDC2 DCP2 DCPH1 DCTN4 DESI1 DGAT2 DHRS2 DHX40 DLG2 DMXL1 DNAJC1 DNAJC12 DNAJC16 DNAL1 DNALI1 DORIP1 DPH2 DSC2 DSG3 DTWD2 DUOX1 DUOXA1 DUSP2 EFCAB11 EFCC1 EFNA4 EIF2AK3 ELAPOR2 EN1 ENO1 ENPP1 EPB41L4A EPB41L5 EPHB3 ERBB4 ERGIC1 ERI3 ESR1 ESYT3 ETFBKMT EXOC6 F7 FABP5 FAHD2A FAM110C FAM114A2 FAM151B FAM169A FAM174B FAM234B FAM241A FAM47E FAT1 FAT2 FBLIM1 FBP1 FBXL7 FBXO10 FBXO15 FBXO33 FDCSP FGFBP1 FHIP2A FMN1 FMNL2 FMO5 FNIP1 FOLR1 FOSL1 FOXA1 FOXM1 FRAT1 FRS2 FSIP1 FSTL4 FUCA1 FUT3 FUT8 FXYD5 FZD4 GABRE GABRP GAL GATA2 GATA3 GJB3 GJB4 GJB6 GLIPR2 GNA14 GNS GOLM2 GP2 GPD1L GPR12 GPR156 GPR160 GPR3 GPT2 GREB1 GRM2 GRM4 GSAP GSTCD GSTP1 GUCA1A HACD3 HAPLN3 HCAR1 HDGFL3 HEATR6 HECTD2 HEMK2 HHAT HOMEZ HORMAD1 HPDL HPX HR HRK IBTK IDE IGIP IL22RA2 IL27RA IL34 IL37 IL6ST IMPA2 INA INMT INSIG2 INTS2 ITGB8 ITM2C ITPRID1 ITPRIP IYD JOSD1 KANK4 KAT6B KAT7 KCNJ3 KCNK5 KCNMA1 KCNN4 KCTD3 KDM6A KHDRBS3 KIAA0232 KICS2 KIF2C KIF3A KITLG KLHDC1 KLHDC2 KLHDC7A KLHL42 KLK5 KLK6 KLK7 KLK8 KRT14 KRT16 KRT17 KRT32 KRT5 KRT6A KRT6B KRT75 L3MBTL2 LAD1 LARP4 LCMT2 LCOR LDAH LEMD1 LEO1 LIF LIMA1 LIN7A LIPK LONRF2 LRBA LRP8 LRRC46 LRRFIP1 LURAP1L LY6D LYPD6B MAGEB4 MAP6 MBTPS2 MCCC2 MCM7 MED13 MED13L MEGF9 MELTF MFAP2 MFAP3 MFGE8 MGAT4A MIA MIA2 MICAL3 MID2 MIDEAS MIPOL1 MISP MKNK1 MLPH MMACHC MMP1 MMP7 MNAT1 MOAP1 MPP7 MRFAP1 MRFAP1L1 MRPS21 MS4A8 MTAP MTHFD1L MTUS1 MTX3 MUC16 MYC MYLIP MYO10 MYRIP NAA30 NAT1 NBR1 NCAM2 NCS1 NDFIP1 NECAP1 NEK5 NEK9 NFE2L3 NIPAL4 NKX1-2 NLK NOP2 NPEPPS NR2E1 NR2F1 NRBP2 NRG2 NRIP1 NT5DC2 NUBPL NUDT12 NXN NXPH1 OBP2A OCA2 ORC1 PAAF1 PAIP2 PBX1 PCDH8 PCDHGC4 PDGFD PDZK1IP1 PEX11A PEX12 PGGT1B PGLYRP4 PGR PHGDH PI3 PINX1 PLAUR PLEKHB2 PLEKHF2 PLOD1 PNPLA4 POLI POLK POLR1E POLR3D POTEC POTED POU4F1 PPARA PPL PPM1A PPP1R14C PPP1R3C PRG2 PRKAR1A PROM1 PRR15 PRSS12 PRSS3 PRSS33 PSAT1 PSMB2 PSORS1C2 PTCHD1 PTK7 PTPN1 PTPN13 PTPRQ PUM3 PURA PVALB QNG1 RAB12 RAB19 RAB21 RAB27B RAB5B RAB6C RABEP1 RAD50 RAET1L RALGAPA1 RALGAPB RALGPS2 RAPGEF6 RASAL1 RASD2 RASEF RASGEF1C RBM11 RBM15 RBM47 RBP1 REEP1 RERG RET RGR RHCG RHOB RHOH RIIAD1 RIMS1 RLBP1 RNASE4 RNASEL RNF103 RNF14 RNF222 RNF34 ROPN1 RPS6KB1 RSBN1L RUNDC3B S100A1 S100A2 S100A3 S100A5 S100B SACK1F SAMD12 SAMD8 SAP30L SAR1B SBSN SCAF11 SCAMP1 SCMH1 SCN2B SCRG1 SCUBE2 SECISBP2 SEL1L SEMA3C SEPSECS SEPTIN3 SEPTIN8 SERINC3 SERPINB13 SFXN1 SHC4 SIDT1 SIRPA SIX1 SIX4 SKAP1 SKP1 SLC15A1 SLC16A6 SLC1A4 SLC22A5 SLC25A21 SLC25A37 SLC2A10 SLC39A6 SLC39A9 SLC40A1 SLC43A3 SLC4A8 SLC5A12 SLC60A1 SLC7A2 SLU7 SMAP2 SMIM14 SMIM15 SMOX SOX10 SPATA12 SPHK1 SPMIP5 SPOP SPOPL SPSB1 SRARP SRD5A1 SRSF12 SSTR1 STAC2 STAM2 STK39 STRADA STRN3 SUN1 SUOX SYAP1 SYNJ2BP SYS1 SYT1 SYT9 SYTL4 SYTL5 TAPT1 TBC1D12 TBC1D30 TBC1D9 TBX19 TCF21 TEAD4 TENT2 TENT5C TFF1 TFF3 TGM5 TGOLN2 THOC5 THPO THSD4 TIAM2 TIGD6 TIMM8A TMBIM6 TMEM135 TMEM158 TMEM171 TMEM192 TMEM268 TMEM87B TMPRSS12 TMTC3 TNFRSF12A TNRC6C TOB1 TOX4 TP53INP1 TRAF3IP2 TRAK1 TRIM16 TRIM23 TRIM29 TRIM37 TRIP10 TRMT1L TRPV6 TSC22D3 TSPAN13 TTC8 TTLL4 TUBA4A TUBB6 TYRO3 UBR1 UBR7 UCK2 UEVLD UGCG UGDH UGT2B15 USP30 USP32 USP46 VAV3 VPS13C VXN WDFY3 WDR17 WDR7 WDR77 WDR91 WNK4 WNT6 WWP1 XBP1 YBX1 YWHAB ZBTB5 ZDHHC17 ZFHX3 ZFX ZNF214 ZNF230 ZNF287 ZNF396 ZNF491 ZNF546 ZNF563 ZNF619 ZNF652 ZNF680 ZNF689 ZNF721 ZNF780A ZNF91 ZSCAN26 ZSWIM5

Column: oncotarget-08-27997-s002.xlsx-Supplementary_Table_2-KEGG_DRUG_METABOLISM_OTHER_ENZYMES
Caption: mutations. Then, we reanalyzed 63 sequences. Of these 63 BCs, 36 (57.1%) were ER-positive (**Supplementary Table 3**)
Genes (96): ACO1 ACO2 AFMID CDA CES1 CES2 CES5A CS CYP2A13 CYP2A6 CYP2A7 CYP3A4 CYP3A43 CYP3A5 CYP3A7 DPYD DPYS GLYCTK GMPS GRHPR GUSB HAO1 HAO2 HPRT1 HYI IMPDH1 IMPDH2 ITPA MDH1 MDH2 MTHFD1 MTHFD1L MTHFD2 MTHFD2L NAT1 NAT2 PGP POLR1A POLR1B POLR1C POLR1D POLR1E POLR1H POLR2A POLR2B POLR2C POLR2D POLR2E POLR2F POLR2G POLR2H POLR2I POLR2J POLR2J2 POLR2J3 POLR2K POLR2L POLR3A POLR3B POLR3C POLR3D POLR3F POLR3G POLR3GL POLR3H POLR3K TK1 TK2 TPMT TYMP UCK1 UCK2 UCKL1 UGT1A1 UGT1A10 UGT1A3 UGT1A4 UGT1A5 UGT1A6 UGT1A7 UGT1A8 UGT1A9 UGT2A1 UGT2A3 UGT2B10 UGT2B11 UGT2B15 UGT2B17 UGT2B28 UGT2B4 UGT2B7 UMPS UPB1 UPP1 UPP2 XDH
